Paper: PMC7251314
Gene lists read by software from the paper's tables and supplementary files (Rummagene). Names were converted to human gene symbols, whatever the organism studied; row order is not kept.

Column: mmc2.xlsx-Supplementary_Table_S2-Unnamed_26
Caption: both targets, revealing 50 sites for RAG2 and 84 sites for RAG1 (Figure 3B; **Table S2**)  Table S2. GUIDE-Seq in HEK293-Cas9 Cells Edited with Alt-R 2-Part XT gRNA
Genes (71): ABCG2 ADAMTS2 AGBL4 AMER1 ANKS1A ARID1B ATP8A2 BCAS1 CNTNAP5 CSMD2 DNAH8 DPP10 EML4 EPHA6 ERBB3 ERC2 FMNL3 FOXK1 FOXN4 GPC5 GRIA1 GSTO2 HDAC9 HECW1 HHIPL2 IFT140 IL17RD IL6R ILDR2 ITGA2 KCNIP4 KCNQ1 LAMC1 MAP4K2 MEGF6 MICAL2 MPP1 MYBL2 NAV2 NCOR2 NRXN3 NUDCD1 P2RX3 PDE1C PRKCE PRKCQ R3HDM2 RAG1 RAG2 RELN SCP2 SEPTIN10 SH3GLB1 SH3PXD2B SLC16A2 SLC25A48 SNAP47 SORCS1 SPATA21 SRGAP2 STAG1 STK39 SYTL3 TENM2 TM7SF3 TMPRSS11D TNIK TTYH1 UNC5C USP6NL ZNF148
